Paper: PMC10790410
Gene lists read by software from the paper's tables and supplementary files (Rummagene). Names were converted to human gene symbols, whatever the organism studied; row order is not kept.

Column: johm-8-4-24.nxml-Table_1-Genes_with_mutations
Genes (19): TNFAIP3 CARMIL2 BACH2 TNFRSF13B ADA2 STAT1 CARD11 LRBA SH2D1A PIK3R1 FAS CTLA4 UNC13D FLG STAT3 IKZF1 MST1 PIK3CD ICOS
